Paper: PMC8604765
Gene lists read by software from the paper's tables and supplementary files (Rummagene). Names were converted to human gene symbols, whatever the organism studied; row order is not kept.

Column: v1.xml-Table_1-Gene_Name
Genes (75): A1BG, ARHGAP18, ARHGDIB, ATP5F1B, C1S, C4A, C8G, CAPN1, CFL1, CLTCL1, CMTM5, CS, EIF4A1, EMD, EMILIN1, ESYT1, F5, FGA, GANAB, GNA15, GPD2, GPI, GSN, GSTO1, HADHB, HK1, HSPA1B, HSPA9, IGLL5, INF2, ITGA2B, ITGB3, ITIH2, ITIH4, LDHA, LGALSL, LRBA, MAPRE1, ME2, MMRN1, MT-CO2, MYL12A, NID1, NNT, PHB2, PKHD1L1, PON1, PPBP, PPP2R1A, PRKCB, PTBP1, PTPN6, RASGRP2, RHOA, RPN1, RPN2, RTN1, SCN2A, SELPLG, SH3BGRL, SLC25A3, SLC25A5, SNAP23, SND1, SRC, ST13, STIM1, TALDO1, TGFB1, TMED10, TMOD3, TUFM, TWF2, UBE2L3, UNC13D
